Paper: PMC8712770 (part 2 of 5)
Source: Rummagene, which extracts columns of genes from supplementary tables. Genes are given as human symbols even where the study used another organism, and not in the table's order.

Column: Table4.XLSX-IvP-gene_name_x
Caption: Click here for additional data file
Genes (2249): A4GALT, AARS1, AASS, ABAT, ABCA2, ABCC9, ABCG2, ABHD17B, ABHD2, ABRACL, ABTB1, ABTB2, ACADVL, ACAP3, ACKR3, ACOT7, ACOXL, ACTA2, ACTN3, ADAM12, ADAM33, ADAM9, ADAMTS10, ADAMTS12, ADAMTS14, ADAMTS18, ADAMTS19, ADAMTS20, ADAMTS3, ADAMTS6, ADAMTS9, ADAMTSL1, ADARB1, ADCY1, ADCY2, ADCY6, ADCYAP1R1, ADD2, ADGRA2, ADGRG1, ADGRG2, ADGRG5, ADGRL3, ADISSP, ADM2, ADRA2B, ADRA2C, ADSL, AEBP1, AEN, AFF3, AGMAT, AGPAT3, AGPAT5, AGRN, AGT, AHCY, AHDC1, AHNAK, AHR, AHRR, AIDA, AIF1, AJUBA, AK4, AK9, AKAP1, AKAP6, AKAP9, AKT3, ALDH1A3, ALDH1B1, ALDH1L2, ALDH5A1, ALDOC, ALG9, ALPG, ALPK1, ALPK2, ALPL, AMD1, AMFR, AMH, AMMECR1, AMOT, AMOTL2, AMPH, ANKRD24, ANKRD36, ANKRD36B, ANKRD36C, ANKRD44, ANKRD45, ANKRD52, ANTXR1, ANTXR2, ANXA1, ANXA2, AOX1, AP1M2, AP1S2, AP1S3, AP3B2, AP5S1, APBA1, APBB3, APELA, APLP1, APLP2, APOBEC3B, APOBEC3C, APOBEC3D, APOC1, APOLD1, APPBP2, APRT, AQP1, ARB2A, ARC, ARFGEF3, ARG2, ARHGAP10, ARHGAP21, ARHGAP22, ARHGAP23, ARHGAP24, ARHGAP29, ARHGAP4, ARHGAP45, ARHGAP8, ARHGDIB, ARHGEF17, ARHGEF19, ARHGEF3, ARHGEF35, ARHGEF5, ARID3B, ARID5B, ARL10, ARL2, ARL4C, ARL4D, ARL6IP5, ARL9, ARMCX3, ARNT2, ARPIN, ARRB2, ARRDC3, ARSB, ARSD, ART5, ARTN, ASIC1, ASNS, ASPHD2, ASS1, ASTN2, ASXL1, ASXL3, ATCAY, ATF4, ATF6B, ATIC, ATOH8, ATOSA, ATOSB, ATP10A, ATP10D, ATP1A3, ATP2A3, ATP5PD, ATP6AP1, ATP7A, ATP7B, ATP8A2, ATP9A, ATRN, ATRNL1, ATXN1, AUNIP, AXL, AZIN2, B2M, B3GALNT1, B3GALT5, B3GAT1, B3GNT2, B3GNT7, B4GALNT3, BACE1, BACH2, BAG4, BAX, BBOX1, BBS2, BBS5, BCAT1, BCL2, BCL6, BCL6B, BCL7C, BCORL1, BEND3, BEND4, BHLHE40, BHLHE41, BICC1, BICDL2, BIRC7, BIVM, BLM, BMAL2, BMF, BMI1, BMP1, BMP4, BMP6, BMP7, BMPR2, BOC, BOLA2B, BOP1, BORCS7, BRIX1, BSN, BSPRY, BST2, BTBD19, BTBD9, BTF3, BUB1, C13orf42, C14orf132, C16orf54, C1GALT1, C1QBP, C1QTNF3, C1orf198, C1orf210, C1orf94, C21orf140, C22orf23, C2CD2L, C2orf66, C3orf52, C4A, C4B, C5, C5AR1, C5orf24, C6orf132, C6orf141, C6orf89, CA3, CABCOCO1, CACNA1A, CACNB3, CACNG4, CACNG7, CACNG8, CADM1, CADM2, CADM4, CALCB, CALCOCO1, CALN1, CAMK2D, CAMK2N2, CAMKV, CAP2, CAPG, CAPN2, CAPS, CARD10, CARMIL2, CARNS1, CARS1, CASP7, CAVIN2, CBLC, CBR1, CBS, CBX8, CCDC146, CCDC148, CCDC154, CCDC169, CCDC172, CCDC191, CCDC50, CCDC57, CCDC69, CCDC7, CCDC80, CCDC88B, CCDC92, CCL2, CCL26, CCM2L, CCN1, CCN2, CCNB1IP1, CCNG2, CCNL2, CCT5, CD160, CD24, CD248, CD2AP, CD37, CD40, CD47, CD9, CD99, CD99L2, CDA, CDC123, CDC20, CDC25A, CDC50B, CDC6, CDC7, CDCA5, CDCA7, CDCP1, CDH1, CDH10, CDH2, CDH24, CDH3, CDH6, CDH7, CDH8, CDK18, CDK19, CDK20, CDKL5, CDKN1C, CDKN2A, CDKN2B, CDKN2C, CDON, CDT1, CDYL2, CEBPG, CEBPZ, CECR2, CELF2, CELF5, CELSR3, CENPH, CENPU, CEP112, CEP290, CER1, CERCAM, CES4A, CFAP44, CFAP52, CFAP70, CFAP95, CFH, CFHR1, CFLAR, CGAS, CHAC1, CHAF1A, CHD3, CHDH, CHEK1, CHEK2, CHGA, CHRNA7, CHST13, CHST4, CHST6, CHST7, CHST8, CIMAP1B, CIRBP, CKAP4, CKMT1A, CKMT1B, CKS1B, CLCN4, CLDN10, CLDN11, CLDN18, CLDN2, CLDN23, CLDN4, CLDN6, CLDN7, CLEC18A, CLEC18B, CLEC18C, CLHC1, CLIC4, CLIP3, CLIP4, CLMP, CLN5, CLSTN2, CLUL1, CMKLR1, CNFN, CNKSR3, CNMD, CNRIP1, CNTN3, CNTN5, CNTN6, CNTNAP1, COA7, COL11A1, COL12A1, COL14A1, COL1A2, COL2A1, COL3A1, COL4A1, COL4A2, COL4A5, COL5A2, COL7A1, COL8A1, COL8A2, COL9A1, COL9A2, COLEC12, COLQ, COMMD3, COMTD1, COPZ2, CORO2A, CPA4, CPAMD8, CPE, CPEB2, CPEB4, CPLANE1, CPNE7, CPNE8, CPNE9, CPQ, CPXM1, CRB2, CRB3, CREB3L2, CREBRF, CRIM1, CRIP2, CRIP3, CRIPTO, CRIPTO3, CRLF1, CRPPA, CRTC3, CRYAA, CRYAB, CRYBA4, CRYBB1, CRYBG2, CRYGD, CRYM, CSAD, CSDC2, CSE1L, CSF1, CSRNP3, CST3, CST6, CTAGE15, CTAGE4, CTAGE6, CTAGE8, CTAGE9, CTBP2, CTH, CTIF, CTNND2, CTSC, CTSO, CTSV, CUBN, CUEDC1, CUL7, CUL9, CUZD1, CX3CL1, CXCL10, CXCL12, CXCL13, CXCL14, CXCL5, CXCL6, CXXC4, CYB5A, CYBRD1, CYCS, CYP1B1, CYP2C8, CYP2D6, CYP2D7, CYP2S1, CYP2W1, CYP4X1, CYP7B1, CYS1, CYTH2, DAAM2, DAB2, DACH1, DAP, DAZAP1, DAZAP2, DAZL, DBNDD1, DBNL, DCAF12L2, DCAF13, DCBLD2, DCC, DCDC1, DCDC2, DCDC2B, DCHS1, DCLK1, DCLK2, DCN, DCTN3, DCUN1D5, DDAH2, DDHD2, DDIAS, DDIT4L, DDX18, DDX21, DDX25, DDX60L, DEFB109B, DENND1C, DENND2A, DENND3, DENND4A, DENND5B, DENND6B, DEPDC1B, DEPTOR, DESI2, DHX33, DIAPH2, DIRAS2, DIRAS3, DISP1, DIXDC1, DKC1, DKK3, DLC1, DLGAP1, DLGAP3, DLGAP5, DLL3, DMD, DMKN, DMPK, DMRTC1B, DMWD, DMXL2, DNAAF9, DNAH1, DNAI4, DNAJC1, DNALI1, DNMT3B, DOCK10, DOK5, DOK6, DPP4, DPPA4, DPY19L1, DPY19L2, DPYD, DPYSL3, DRAXIN, DRC3, DSC3, DSCC1, DTNA, DUSP1, DUSP2, DUSP23, DUSP3, DUSP5, DUSP6, DYNC2LI1, DYRK1B, DYRK4, EAF2, EBF4, ECM1, EDARADD, EDEM3, EDN1, EEF1E1, EFCAB7, EFEMP1, EFEMP2, EFHC1, EFHD1, EFNA5, EFNB1, EFNB2, EGFL7, EGFR, EGLN3, EHD1, EIF2S2, EIF4EBP1, EIF5A, EIF5AL1, ELF4, ELFN1, ELMO1, ELN, ELOVL2, EMB, EMP1, ENC1, ENHO, ENO1, ENOX1, ENPEP, ENPP1, ENPP5, ENTPD4, EPB41L3, EPB41L4B, EPCAM, EPCIP, EPHA1, EPHA10, EPHA4, EPHA5, EPHA7, EPHX3, EPM2AIP1, EPRS1, EPS8L1, ERAP2, ERBB4, ERBIN, ERCC6L, ESPN, ESRP1, ESRP2, ETF1, ETS2, ETV1, ETV4, ETV5, EVC, EVL, EXD3, EXOSC5, EXT1, EYA4, F11R, F13A1, F2RL1, FABP5, FABP7, FADS3, FAM114A1, FAM124A, FAM13C, FAM161B, FAM162B, FAM171A2, FAM174B, FAM222A, FAM228B, FAM229B, FAM241B, FAM89A, FANCD2, FANK1, FAP, FAT3, FAT4, FBL, FBLIM1, FBLL1, FBLN7, FBN1, FBN2, FBRS, FBXL17, FBXL20, FBXL7, FBXO2, FBXO4, FCHO1, FCHO2, FDXR, FERMT1, FGD6, FGF2, FGF4, FGF9, FGFR1, FGFR4, FGFRL1, FHDC1, FHIP2B, FIBIN, FIGN, FILIP1L, FJX1, FKBP1B, FKBP7, FKBP9, FLNC, FLRT2, FLT1, FLT4, FNIP2, FOLR1, FOSL2, FOXA3, FOXB1, FOXC1, FOXC2, FOXD1, FOXD3, FOXD4L4, FOXD4L5, FOXH1, FOXK1, FOXL1, FOXL2NB, FOXN3, FOXN4, FOXP1, FOXP2, FPGT, FRAT2, FRMD4A, FRMD6, FRZB, FSCN2, FSIP2, FST, FSTL1, FUT1, FUT9, FXYD5, FXYD7, FYTTD1, FZD1, FZD7, G3BP1, GABPB2, GABRQ, GADD45B, GAL, GAL3ST1, GALC, GALNT10, GALNT14, GALNT15, GALNT3, GALNT5, GALNT6, GARIN1A, GARIN1B, GART, GAS1, GAS7, GASK1A, GASK1B, GBF1, GCNT1, GCNT2, GDF10, GDF11, GDF15, GDF3, GDF6, GDF7, GFOD1, GFPT2, GFRA1, GFRA2, GGCT, GGT1, GINS1, GJA8, GLB1L, GLB1L3, GLCE, GLDC, GLI1, GLI3, GLIS1, GLIS3, GLP1R, GLRB, GMPR, GNAO1, GNL3, GNPNAT1, GNPTAB, GNS, GOLGA8A, GOLGA8B, GOLGA8J, GOLGA8N, GOLGA8O, GOLGA8Q, GOLGA8R, GOLGA8T, GOLT1A, GPA33, GPC1, GPC3, GPC4, GPCPD1, GPM6A, GPM6B, GPR135, GPR137B, GPR160, GPR161, GPR176, GPR19, GPR3, GPR85, GPRASP1, GPRC5B, GPRIN1, GPSM1, GPT, GPT2, GPX7, GRB7, GREM1, GRHL2, GRIA1, GRID2, GRK3, GRK4, GRK5, GRM4, GRPEL2, GRPR, GRTP1, GSTA4, GSTM1, GSTM2, GSTM3, GTF2IRD2, GTF2IRD2B, GUCY1A1, GUCY1B1, GZMA, H1-1, H2AC16, H2BC14, H2BC3, H3C3, H4C16, H4C9, H6PD, HAPLN3, HAS2, HAS3, HAUS6, HBEGF, HCFC2, HCN1, HDAC6, HEG1, HELLS, HERC5, HERC6, HES1, HES3, HES4, HESX1, HEY2, HFE, HGSNAT, HHAT, HHLA1, HIPK3, HK1, HK2, HLA-A, HLA-C, HLA-DOA, HLA-DRB1, HLA-G, HMBS, HMGA1, HMGB3, HMMR, HMOX1, HOOK1, HOXB3, HPDL, HPN, HRH2, HRH3, HS3ST1, HSD11B2, HSD17B14, HSD17B2, HSD17B4, HSD17B6, HSPA2, HSPA9, HSPD1, HSPE1, HTATIP2, HTR1D, HTR3A, HTR7, HTRA1, IARS1, ICA1, ICAM1, ID4, IDH1, IDO1, IDS, IDUA, IFI44, IFI44L, IFI6, IFIT5, IFITM10, IFNAR1, IFNLR1, IFT140, IFT88, IGDCC4, IGF2, IGFBP4, IGFBP5, IGFBP7, IGLON5, IGSF21, IGSF8, IKZF2, IKZF4, IL10RB, IL11RA, IL13RA1, IL27RA, IL32, IL34, IL4R, IL6ST, ILDR2, IMPA2, INA, ING4, INHBE, INPP4B, IQCE, IQCN, IQGAP2, IQSEC2, IRF6, IRX2, ISYNA1, ITFG1, ITGA6, ITGAV, ITGB3, ITGB5, ITGB8, ITLN2, ITPK1, ITPKB, ITPR2, ITPR3, ITPRID2, ITPRIPL2, JADE1, JADE2, JAKMIP1, JARID2, JHY, JPH1, JPH2, JPH3, JPH4, KALRN, KANK4, KAT2B, KAT7, KATNAL1, KAZALD1, KAZN, KCNB2, KCND2, KCNG1, KCNG3, KCNIP4, KCNJ11, KCNJ13, KCNJ4, KCNK12, KCNK5, KCNK6, KCNN1, KCNN2, KCNQ2, KCNQ5, KCNS3, KCTD12, KCTD14, KDF1, KDM6B, KDR, KHK, KIAA0040, KIAA1217, KIF17, KIF21B, KIF26B, KIF5A, KIFAP3, KIFC3, KIRREL1, KIRREL2, KIT, KLF5, KLHDC1, KLHDC8B, KLHL30, KLHL5, KLKB1, KLRG2, KMO, KNOP1, KRT19, KRT7, KRTCAP3, L1TD1, LAD1, LAMA1, LAMA4, LAMA5, LAMB1, LAMB2, LAMP2, LAMP3, LAMP5, LAPTM4B, LARGE2, LARP7, LARS1, LCK, LCNL1, LCOR, LEF1, LEFTY1, LEFTY2, LEMD1, LENG8, LGALS3BP, LHFPL4, LHX1, LIM2, LIME1, LIMS2, LIN28A, LIN28B, LINGO1, LIX1L, LLGL2, LMO3, LMOD1, LMTK3, LNPEP, LNPK, LONP2, LOX, LOXL1, LOXL2, LPAR3, LPCAT1, LPIN1, LPIN2, LRAT, LRATD2, LRIG3, LRP10, LRP12, LRP2, LRP8, LRRC2, LRRC23, LRRC27, LRRC32, LRRC57, LRRIQ1, LRRN3, LSAMP, LSM12, LSR, LTBP2, LTBP3, LUM, LURAP1L, LY6E, LY6H, LYAR, LYPD1, LYPLA1, LYST, LZTR1, MACC1, MAD2L2, MAEL, MAF, MAFB, MAGED1, MAGEH1, MAGI3, MAK16, MAL2, MAMDC2, MAML2, MAMLD1, MAN1A1, MAN1A2, MAN2A2, MAN2B2, MAN2C1, MAP1A, MAP1LC3A, MAP2, MAP3K21, MAP3K5, MAP6, MAP7, MAPK10, MAPK11, MAPK15, MAPK8IP2, MAPK8IP3, MAPKBP1, MAPRE3, MARS2, MARVELD2, MAST4, MATCAP1, MATCAP2, MATK, MATN2, MBNL1, MBNL2, MCM3, MCM4, MCM5, MDFIC, MDGA1, MDH1, MDN1, ME3, MEDAG, MEGF6, MEGF9, MEIS2, MET, METAP1, METRNL, METTL24, METTL8, MFAP3L, MFAP5, MFGE8, MFHAS1, MFSD2A, MFSD2B, MGLL, MGST1, MICALL2, MICB, MID1, MID1IP1, MIDEAS, MIS18A, MITF, MIXL1, MKX, MLANA, MLLT1, MLLT6, MMP17, MMP25, MMP9, MMRN1, MN1, MOB3A, MOCOS, MOK, MRAP2, MRAS, MRC2, MREG, MRM1, MRPL11, MRPS12, MRPS34, MSC, MSH2, MSI1, MSRB3, MST1, MSX1, MSX2, MT1G, MT1X, MTCL1, MTFP1, MTHFD1, MTHFD1L, MTHFD2, MTR, MTSS2, MUC3A, MVB12B, MXD3, MXD4, MXRA7, MXRA8, MYBL2, MYCL, MYL4, MYO10, MYO15B, MYO1E, MYOF, MYOZ1, MYOZ3, MYRF, MZF1, N4BP3, NAA50, NAALAD2, NAALADL2, NACC1, NALF2, NANOG, NANOGP8, NANS, NAP1L5, NARS1, NAV2, NBL1, NBPF10, NBPF12, NBPF14, NBPF15, NBPF8, NBPF9, NCALD, NCAM1, NCAM2, NCAPG2, NCKAP5, NCOA6, NDN, NECAB2, NECTIN1, NEDD9, NEGR1, NEK11, NEK6, NEK7, NELL1, NELL2, NEO1, NETO1, NETO2, NFATC2, NFATC4, NFE2L3, NFIC, NFKB1, NFKBIB, NID1, NIN, NIPAL2, NIPSNAP3B, NKAIN1, NKAIN3, NKD1, NKX1-2, NKX3-2, NLGN1, NLGN4X, NLN, NLRP1, NME5, NMRK2, NNT, NOCT, NODAL, NOG, NOL4L, NOLC1, NOP56, NOP58, NOS1, NOTCH2, NOVA1, NOVA2, NOXA1, NPAS3, NPM1, NPM3, NPR3, NPY1R, NPY2R, NQO2, NR1H4, NR3C1, NR4A1, NR5A2, NR6A1, NRBP2, NRIP1, NRIP3, NRK, NRXN3, NTN3, NTRK2, NTS, NUDT15, NUP205, NUP35, NXPH4, NYNRIN, OAF, OAT, OBSCN, OCA2, OCLN, ODF2, OGFRL1, OLFM1, OLFM2, OLFM3, OLFML3, OPCML, OPRD1, OPTN, ORC1, ORC2, OSBPL10, OSBPL7, OTX1, OVOL2, P2RY1, P3H2, P4HTM, PA2G4, PACS1, PACSIN1, PADI2, PAG1, PAICS, PAIP2B, PAK1, PAK1IP1, PALD1, PALLD, PALM, PALM3, PALMD, PAQR5, PARD3B, PARD6A, PARP12, PARVA, PBXIP1, PCDH1, PCDH10, PCDH11X, PCDH15, PCDH17, PCDH19, PCDH7, PCDH8, PCDH9, PCDHB10, PCDHB13, PCDHB14, PCDHB15, PCDHB16, PCDHB2, PCDHB5, PCDHB6, PCDHB9, PCDHGB4, PCDHGC3, PCED1A, PCGF5, PCK2, PCNX2, PCOLCE2, PCSK1N, PCSK9, PDCD1LG2, PDCD2L, PDCD4, PDE10A, PDE1C, PDE4B, PDE4D, PDE4DIP, PDE6B, PDE7B, PDGFC, PDGFD, PDGFRA, PDGFRB, PDGFRL, PDK1, PDK2, PDLIM5, PDLIM7, PEAR1, PELI1, PFAS, PFN1, PFN4, PGAM1, PGAM4, PGAM5, PGM5, PHB1, PHC1, PHC2, PHF2, PHF20L1, PHF21B, PHF5A, PHGDH, PHYKPL, PI4KA, PID1, PIF1, PIGQ, PIK3AP1, PIK3R1, PIK3R3, PIM1, PIM2, PIPOX, PITPNC1, PITPNM1, PKD1, PKLR, PKNOX2, PLA2G7, PLAAT3, PLAAT4, PLAAT5, PLAGL1, PLAT, PLCB3, PLCE1, PLCL1, PLCL2, PLCXD1, PLD1, PLD3, PLEKHA2, PLEKHA6, PLEKHF1, PLEKHG1, PLEKHG2, PLEKHG4B, PLGLB1, PLGLB2, PLP1, PLPP2, PLS1, PLS3, PLXDC2, PLXNA3, PLXNB2, PLXNC1, PM20D2, PMAIP1, PMP22, PNP, PNPLA5, PODXL, POLR1B, POLR3G, POLR3K, PON2, POP7, POU3F1, POU5F1, POU5F1B, POU6F2, PPAT, PPDPF, PPM1J, PPM1N, PPP1R14A, PPP1R14B, PPP1R16B, PPP1R17, PPP1R3B, PPP1R3E, PPP1R9B, PPP2R2C, PPP3CC, PPRC1, PPT1, PRAF2, PRDM11, PRDM14, PRDM16, PRDM4, PRDM8, PRDX1, PRELID1, PRICKLE4, PRIM1, PRIM2, PRIMA1, PRKAR1B, PRKCE, PRKCQ, PRKD1, PRKX, PRMT2, PROS1, PROX1, PRR15, PRRG2, PRRT2, PRSS12, PRSS16, PRSS23, PRSS35, PRSS8, PRUNE2, PRX, PSAT1, PSMB8, PSPH, PTBP3, PTGDS, PTGER4, PTGFRN, PTGR3, PTHLH, PTN, PTPN21, PTPN5, PTPN6, PTPRD, PTPRM, PTPRZ1, PTX3, PUS1, PUS7, PWWP3B, PXDC1, PXDN, PYCARD, PYCR1, PYGL, PYGO1, PYROXD2, QPCT, RAB11FIP4, RAB17, RAB19, RAB20, RAB25, RAB30, RAB36, RAB39A, RAB3B, RAB40B, RAB42, RAB6B, RAB9B, RABGAP1L, RABL2A, RABL2B, RAC3, RAI1, RALGDS, RAN, RANBP1, RAP1GAP2, RAP2A, RAPGEF3, RAPGEF5, RARG, RASA4, RASA4B, RASAL1, RASGEF1A, RASGRP2, RASIP1, RASL12, RASSF3, RASSF9, RBBP8, RBFOX1, RBM20, RBM24, RBM5, RBMS1, RBMS3, RBP7, RBPMS2, RCAN1, RCC1, RCC2, RDH10, RELN, RESF1, RET, REV3L, RFWD3, RFX3, RGL1, RGMA, RGS10, RGS12, RGS16, RGS4, RGS5, RHBDF2, RHBDL3, RHEBL1, RHOBTB1, RHOBTB3, RHOJ, RHOV, RILPL1, RIMS2, RIMS3, RIMS4, RIN2, RIN3, RIPK4, RIPOR1, RIPOR2, RLN2, RMI2, RND1, RND2, RND3, RNF103, RNF125, RNF150, RNF168, RNF180, RNF212, RNF217, RNF224, RNFT1, ROBO2, ROR1, RPA3, RPF2, RPL22L1, RPL39L, RPP25, RPS6KA1, RPS6KL1, RPSA, RPSA2, RRAS2, RRM2B, RRS1, RSL24D1, RSPH3, RSPO3, RSPO4, RTL5, RTL8B, RTL8C, RTN4RL1, RTN4RL2, RUFY3, RUNX1T1, RUSC2, RUVBL1, RXRB, RYR1, S100B, S1PR1, SACK1F, SACK1G, SACK1H, SALL2, SALL3, SALL4, SAMD11, SAMD15, SAMD4A, SAMD5, SAMD9, SAMHD1, SAMTOR, SARM1, SAXO4, SBK2, SCAMP5, SCARB2, SCARF2, SCD5, SCG3, SCGB3A2, SCML1, SCN4B, SCNN1A, SCUBE3, SDC2, SDK1, SDK2, SDSL, SEC14L6, SEC31B, SEL1L, SEL1L3, SELENOV, SELENOW, SEMA3A, SEMA3B, SEMA3C, SEMA3D, SEMA3E, SEMA4D, SEMA5A, SEMA6A, SEMA6B, SEMG1, SENP7, SEPHS1, SEPHS2, SERINC1, SERINC5, SERPINB6, SERPINE2, SERTAD2, SESN2, SESN3, SET, SETD7, SETSIP, SFN, SFRP1, SFXN3, SGCD, SGIP1, SGMS2, SH2B3, SH2D3A, SH2D5, SH3GL3, SH3RF3, SH3TC2, SHANK2, SHC2, SHISAL2B, SHMT2, SHOC1, SHROOM3, SHROOM4, SIAE, SIGIRR, SINHCAF, SIPA1L2, SIRT1, SIRT2, SIT1, SIX1, SKA3, SKAP2, SKIDA1, SKIL, SLC15A3, SLC16A1, SLC16A14, SLC16A3, SLC17A9, SLC19A3, SLC1A3, SLC1A5, SLC1A6, SLC22A17, SLC22A3, SLC22A5, SLC23A2, SLC25A19, SLC25A21, SLC25A27, SLC25A5, SLC27A2, SLC29A4, SLC2A14, SLC2A3, SLC30A4, SLC34A2, SLC34A3, SLC35D1, SLC35F2, SLC38A1, SLC38A5, SLC39A14, SLC40A1, SLC43A1, SLC44A1, SLC44A5, SLC46A3, SLC48A1, SLC4A4, SLC5A3, SLC68A1, SLC6A16, SLC6A6, SLC7A1, SLC7A11, SLC7A3, SLC7A5, SLC7A6, SLC8A1, SLC8A2, SLCO4A1, SLCO4C1, SLCO5A1, SLFN5, SLIRP, SLIT2, SLIT3, SLITRK5, SMAD3, SMAD6, SMAD9, SMAP2, SMARCA2, SMARCC2, SMARCD3, SMCO3, SMPD1, SMPDL3A, SMPDL3B, SMS, SMYD2, SNAI1, SNAI2, SNAP25, SNAP91, SNCA, SNRPB, SNRPD1, SNRPN, SNTG2, SOBP, SOCS1, SOCS2, SORBS2, SORL1, SOS2, SOSTDC1, SOX13, SOX2, SOX21, SOX5, SOX6, SOX9, SPACA6, SPACA9, SPARC, SPARCL1, SPEF2, SPINT1, SPMIP5, SPON2, SPRY1, SPRY4, SPTSSB, SPX, SRD5A1, SRGAP3, SRPX2, SRRM3, SS18L2, SSBP2, SSBP4, SSC4D, SSC5D, SSPN, SSTR2, ST14, ST3GAL3, ST6GAL1, ST8SIA2, STC1, STC2, STEAP1B, STEAP2, STEAP3, STING1, STK26, STK32A, STOM, STON1, STS, SUFU, SULF1, SULT1C4, SUN2, SUSD3, SUSD6, SYN3, SYNDIG1, SYNE1, SYNE3, SYNE4, SYNGR3, SYNJ1, SYNM, SYNPO2, SYT11, SYT3, SYT6, SYTL4, SZT2, TAC1, TAC3, TACC1, TAF4B, TAFA4, TALDO1, TANC1, TAP1, TAP2, TARS1, TAS2R10, TBC1D10C, TBC1D12, TBC1D19, TBC1D3C, TBC1D3E, TBC1D3G, TBC1D3I, TBC1D3K, TBC1D4, TBC1D9, TC2N, TCAF1, TCAF2, TCEA1, TCEA3, TCEAL2, TCF15, TCOF1, TCP11L2, TCTN1, TEAD4, TEKT2, TENM2, TENM4, TENT5B, TERF1, TERF2IP, TERT, TESC, TESMIN, TET1, TET2, TEX15, TFAP2C, TFPI2, TFRC, TGFB1I1, TGFB2, TGFBR3, TGM2, THBD, THBS3, THBS4, THEM5, THEMIS2, THSD7A, THY1, TIMCC, TIMM10, TIMP2, TIMP4, TJP2, TJP3, TK2, TLCD1, TLCD2, TLCD3B, TLE3, TLE4, TLL1, TLL2, TMCC3, TMEFF2, TMEM117, TMEM121B, TMEM125, TMEM132A, TMEM151B, TMEM158, TMEM175, TMEM178A, TMEM231, TMEM232, TMEM238, TMEM255A, TMEM263, TMEM52, TMEM59L, TMEM74, TMEM88, TMEM8B, TMEM92, TMEM94, TMPRSS11D, TMPRSS2, TMSB15B, TMT1A, TMTC2, TMX1, TMX4, TNFAIP1, TNFAIP6, TNFRSF10A, TNFRSF11A, TNFRSF19, TNFRSF21, TNFRSF8, TNFRSF9, TNFSF11, TNN, TNNC2, TNNI1, TNNI3, TNNT1, TNRC18, TNS1, TNS3, TOM1L2, TOMM40, TP53INP1, TP53INP2, TPBG, TPD52, TPD52L1, TPPP3, TPST2, TRAM1L1, TRANK1, TRIAP1, TRIM14, TRIM17, TRIM22, TRIM24, TRIM44, TRIM65, TRIM67, TRIM71, TRIM73, TRIM74, TRIM8, TRIML2, TRMT9B, TRPM3, TRPS1, TSHZ1, TSHZ2, TSLP, TSPAN3, TSPAN33, TSPAN9, TSPOAP1, TSPYL4, TSR1, TSTD1, TTC14, TTC28, TTC3, TTC9, TTLL11, TTLL12, TTLL3, TUBA4A, TUBGCP6, TUNAR, TXLNG, TXN, TXNIP, TYK2, UBA7, UBASH3B, UBE2E3, UBXN11, UCHL1, UCN2, UGP2, UGT3A2, UGT8, ULK2, UNC13A, UNC5B, UNC5C, UNG, UQCRH, URB2, USO1, USP20, USP28, USP30, USP44, UTF1, UTP18, VAMP2, VAMP5, VAMP8, VASH1, VASH2, VASN, VASP, VCAN, VGF, VGLL4, VIM, VMAC, VPS28, VRTN, VSIG10, VSNL1, VSTM4, VTN, VWA2, VWCE, VWDE, WARS1, WDHD1, WDR12, WDR13, WDR31, WDR43, WDR90, WFDC2, WIF1, WIPF3, WLS, WNT11, WNT2B, WNT5A, WSB1, WSCD1, WSCD2, XKR7, XPOT, XRCC2, YAF2, YARS1, YBX2, YBX3, YWHAH, ZBTB20, ZBTB24, ZBTB3, ZBTB38, ZBTB41, ZBTB47, ZC3HAV1, ZC3HAV1L, ZDHHC1, ZDHHC22, ZDHHC23, ZFHX3, ZFHX4, ZFP42, ZFPM2, ZHX1, ZIC1, ZIC4, ZKSCAN1, ZMAT1, ZNF101, ZNF114, ZNF121, ZNF165, ZNF185, ZNF25, ZNF281, ZNF296, ZNF398, ZNF436, ZNF467, ZNF471, ZNF483, ZNF521, ZNF525, ZNF536, ZNF584, ZNF587B, ZNF589, ZNF608, ZNF641, ZNF649, ZNF70, ZNF703, ZNF704, ZNF711, ZNF724, ZNF732, ZNF761, ZNF770, ZNF800, ZNF804A, ZNF813, ZNF850, ZNF860, ZNF862, ZNF90, ZNF93, ZSCAN10, ZSWIM6, ZSWIM8, ZWILCH

Column: Table4.XLSX-PvG-gene_id
Caption: Click here for additional data file
Genes (937): A4GALT, ABAT, ABCA1, ABCD1, ABCG2, ABI3BP, ABTB2, ACBD7, ACTN3, ACVR2B, ACVRL1, ADA, ADAM12, ADAM19, ADAM33, ADAMTS1, ADAMTS12, ADAMTS14, ADAMTS8, ADCY1, ADCY2, ADCYAP1R1, ADGRG6, ADGRL4, AFAP1L2, AHNAK2, ALDH1A3, AMIGO1, AMOTL2, ANGPTL2, ANO2, ANO4, ANO5, ANPEP, ANXA5, AP1M2, APCDD1L, APELA, APOL4, APOLD1, AQP1, ARAP3, ARHGAP18, ARHGAP31, ARHGDIB, ARHGEF4, ARHGEF6, ARL4D, ASPNAT, ASRGL1, ATCAY, ATP10A, ATP11A, ATP1A3, ATP8A2, ATRNL1, B4GALT5, B4GALT6, BAALC, BARD1, BCAM, BCHE, BCL2, BCL3, BDKRB2, BEGAIN, BGN, BHLHE40, BHLHE41, BMP1, BMP4, BNC2, BRSK2, C1QTNF1, C2CD4C, C2orf66, C3AR1, C5, C7, CA14, CA8, CADM2, CALB1, CALCB, CALHM5, CARD10, CAV1, CAVIN3, CCDC92B, CCDC9B, CD109, CD40, CD44, CD82, CDCP1, CDH11, CDH13, CDHR1, CDKN1A, CDKN1B, CDKN2A, CDO1, CENPV, CER1, CERKL, CFAP52, CFAP95, CFH, CFHR1, CFI, CGN, CHGA, CHODL, CHRNA1, CHST11, CHST9, CHSY1, CITED2, CKB, CLDN11, CLDN19, CLDN3, CLEC11A, CLGN, CMKLR1, CMYA5, CNKSR1, CNKSR2, CNTFR, CNTN1, CNTN5, COL13A1, COL14A1, COL16A1, COL1A1, COL1A2, COL24A1, COL27A1, COL2A1, COL3A1, COL5A1, COL6A2, COL6A3, COL7A1, COL8A2, COL9A1, COL9A3, CORO2B, CPNE4, CPZ, CRABP1, CRB2, CRLF1, CRMP1, CRYAA, CRYBA4, CRYBB1, CRYBG1, CRYBG2, CRYGC, CRYGD, CRYGS, CSPG4, CTDSPL, CTHRC1, CTNNA2, CTNND2, CTRB1, CTSB, CTSK, CUBN, CUX2, CXCL1, CXCL10, CXCL12, CXCL13, CXCL14, CXCL5, CXCL6, CYP4X1, CYRIA, CYTL1, DACH1, DAZL, DCAF12L1, DCBLD1, DCC, DCDC2, DCLK1, DCLK2, DCN, DDIT4L, DENND3, DGKI, DHRS13, DIO2, DLC1, DLK1, DMRTC1B, DNAH11, DNMBP, DOCK10, DOCK4, DPF3, DPYSL3, DSC2, DSP, DTX4, DUSP29, DUSP4, DUSP5, DUSP6, DYNLL2, DYSF, E2F1, E2F8, EBF1, EBI3, ECE1, ECM1, EDIL3, EDNRA, EFHD1, EGR1, EHBP1L1, EHD2, ELK3, ELL2, ELMO1, ELN, ELOVL3, ELOVL7, EMILIN1, EMILIN3, EMP1, ENG, ENTREP1, EOGT, EPAS1, EPB41, EPCIP, EPHA10, EPHB1, EPHB2, EPHB3, ERBB4, ERC2, ERG, ERRFI1, ESRP1, ETV1, ETV4, ETV5, ETV6, EVA1A, EVA1C, EXPH5, F13A1, F2R, F2RL1, F3, FABP4, FABP5, FAM114A1, FAM117A, FAM169A, FAM236A, FAM236B, FAS, FBLIM1, FBLN7, FBN1, FBN2, FBN3, FBXL8, FERMT1, FGD4, FGF19, FGF4, FGF5, FGFBP3, FGFR3, FHL3, FIBCD1, FILIP1, FLT1, FMN1, FMNL3, FN1, FOLR1, FOSB, FOSL2, FOXC1, FOXD1, FOXN4, FREM1, FST, FURIN, FUT8, FXYD7, FZD3, FZD5, GABRE, GAL, GALNT15, GALNT2, GALNT6, GAP43, GAS1, GASK1A, GATA6, GATM, GBP2, GBP3, GDF10, GDF15, GEM, GJA8, GJB2, GKAP1, GLB1L2, GLB1L3, GLI1, GLT8D2, GNG2, GPC3, GPC4, GPD1, GPM6A, GPR143, GPR19, GPR3, GPRIN1, GPRIN2, GPSM3, GRB14, GREB1L, GREM1, GRHL2, GRIA3, GRID2, GSN, GSTP1, GXYLT2, GYPC, GZMA, H1-0, H1-1, H1-10, H1-4, H1-5, H2BC18, H3-4, H3C1, H3C13, H4C14, H4C15, H4C2, H4C3, H4C4, H4C8, HAPLN1, HAVCR2, HCN2, HEBP1, HECW2, HES3, HES6, HEY1, HEY2, HHIP, HIC1, HIF1A, HIVEP3, HLA-A, HLA-G, HMGA1, HMGA2, HMGB2, HMOX1, HOOK1, HOXB2, HOXB3, HR, HS3ST3A1, HS3ST3B1, HSD17B2, HTR7, HTRA1, HTRA3, ICOSLG, ID4, IER5, IFI16, IFI44, IFI44L, IFIT2, IFIT3, IFITM1, IGDCC3, IGFBP5, IGFBP7, IGFL2, IGFL3, IKBKE, IKZF2, IL11, IL4R, ILDR2, IMPA2, INHBB, INHBE, INSM1, INSYN2B, IRF2BPL, IRF6, IRS4, IRX2, ISLR, ISLR2, ISYNA1, ITGA1, ITGA11, ITGA2, ITGA4, ITGA5, ITGA8, ITGAV, ITGB1, ITGB3, ITM2C, ITPKB, JAG1, JCAD, JDP2, JPH2, JUN, JUNB, KANK2, KANK4, KCNE4, KCNG1, KCNG3, KCNJ11, KCNJ4, KCNJ5, KCNQ2, KCNS3, KDR, KIAA1549L, KIAA1755, KIT, KLF10, KLF15, KLF7, KLHDC8A, KLHL4, KLKB1, KLRG2, KRT19, KRT7, L1CAM, L1TD1, LACC1, LAMA2, LAMA4, LAMB1, LAMC2, LAMC3, LAMP5, LEF1, LEFTY2, LEMD1, LGALS1, LGALS3, LGALS9, LGALSL, LHFPL6, LHX1, LIF, LIFR, LIMCH1, LIMK2, LIMS1, LIMS3, LIMS4, LIN28A, LITAF, LIX1, LMCD1, LMNTD2, LMOD1, LOC102723996, LOC102724428, LOC102724652, LOC124904542, LOX, LOXL4, LPAR3, LRATD2, LRIG3, LRP1, LRP2, LRRC1, LRRC15, LRRC32, LRRC66, LRRN1, LTBP2, LUM, LY6E, LY6H, LYN, LZTS1, MAEL, MAFB, MAL2, MATN2, MATN3, MCHR1, MEDAG, MEF2C, MEIS3, MET, MFAP3L, MFAP4, MFAP5, MFSD2A, MGAT3, MGAT4A, MGP, MGST1, MICAL2, MITF, MIXL1, MLC1, MMP13, MMP14, MMP2, MMP25, MMP9, MMRN1, MOV10L1, MOXD1, MPPED2, MRAP2, MRC2, MSC, MSN, MT2A, MTARC1, MVP, MX1, MXRA5, MYLK2, MYO1B, MYOCD, NALCN, NALF1, NAV3, NCKAP5, NCOR2, NDNF, NEDD4L, NEFL, NEFM, NELL2, NETO1, NFIC, NIBAN1, NIBAN2, NID2, NKAIN2, NKAIN3, NKD2, NMU, NNMT, NOG, NOTCH1, NOX4, NOXA1, NPY, NPY2R, NR3C2, NRK, NRP1, NSUN7, NT5E, NTM, NUP210, NUP62CL, OAS3, OCA2, OSBPL1A, OSMR, OSTF1, OTX1, OTX2, OXCT2, P4HTM, PAK3, PAPPA2, PAPSS2, PAQR5, PARD6B, PARP14, PC, PCDH17, PCDHGA10, PCDHGA12, PCDHGC4, PCDHGC5, PCOLCE2, PCSK1, PDE3B, PDE4A, PDE6B, PDGFRA, PDIA5, PEAK1, PFKFB3, PHGDH, PHLDA1, PHLDA2, PHLDA3, PHLDB2, PHLPP1, PID1, PIK3IP1, PIP5K1B, PITX3, PLA2R1, PLAAT4, PLAAT5, PLAT, PLAU, PLBD2, PLCL1, PLD1, PLD3, PLEKHA6, PLEKHA7, PLEKHG4B, PLEKHH1, PLEKHH2, PLK3, PLP2, PLPP4, PLXND1, PM20D2, PMEL, PMEPA1, PODN, PODNL1, PON2, POU2F2, POU3F1, PPARA, PPFIBP1, PPM1H, PPP1R1A, PRDM16, PREX2, PRICKLE1, PRIMA1, PRKAR2B, PRKCB, PRODH, PROM1, PROX1, PRR36, PRRX1, PRSS8, PSD3, PTGER2, PTH1R, PTHLH, PTN, PTPRE, PTPRU, PYGM, RAB11FIP1, RAB11FIP4, RAB17, RAB19, RAB7B, RALB, RALGPS2, RAP2B, RAPGEF5, RAPSN, RARRES2, RASA3, RASA4, RASA4B, RASAL1, RASSF2, RBP7, RCN3, RELN, RET, REXO2, RFLNB, RGL1, RGS16, RGS2, RGS4, RGS5, RHBDF2, RHOJ, RIN1, RIPK4, RIPOR2, RIPPLY1, RND2, RNF152, RNF212, ROBO2, RPRM, RPRML, RSU1, RTN4R, RUNX1, RUNX1T1, RUNX2, RYR3, S100A10, S100A11, S100A16, S100A4, S100A6, SACK1B, SALL3, SAMD9, SAT1, SATB2, SCG2, SCML2, SCN4A, SCN9A, SCUBE3, SEC14L5, SEC24D, SEMA3B, SEMA3D, SEPTIN3, SERPINH1, SERPINI1, SERTAD4, SFXN3, SGCD, SH2B3, SH2D4A, SH3BGRL3, SH3TC2, SHANK2, SHC1, SIGLEC15, SIK1, SIX1, SKAP2, SKIDA1, SKIL, SKP2, SLC12A8, SLC16A10, SLC17A9, SLC1A3, SLC27A2, SLC27A6, SLC29A2, SLC2A4, SLC36A1, SLC38A5, SLC43A2, SLC4A4, SLC5A3, SLC7A11, SLC7A3, SLC7A5, SLC7A8, SLC9A9, SLFN5, SMAD6, SMAD7, SMIM10L2A, SNAP91, SNTG2, SORCS1, SORCS2, SORL1, SOSTDC1, SOWAHD, SOX3, SOX6, SP100, SP8, SPEF2, SPRED2, SPRED3, SPRY1, SPRY4, SRGN, SRPX, SRPX2, SSC5D, SSH1, ST3GAL1, ST3GAL2, ST6GAL2, STC1, STEAP2, STEAP3, STING1, STK10, STK26, STMN2, STMN3, STON2, STOX1, SUCO, SULF2, SVIL, SYDE2, SYNDIG1, SYNE2, SYNJ2, SYNPO2, SYT13, SYT17, SYT9, TAFA4, TAGLN2, TAP2, TBX10, TENM2, TENT5B, TFAP2C, TFPI, TFPI2, TGFB1, TGFB1I1, TGFB3, TGFBI, TGFBR3, TGM2, THBS2, THEM5, THSD4, THY1, TIGD4, TIMP1, TIMP4, TJP3, TLCD4, TLE3, TLL2, TLR4, TM4SF1, TMC3, TMCC3, TMEFF1, TMEFF2, TMEM100, TMEM119, TMEM132B, TMEM158, TMEM170B, TMEM178A, TMEM232, TMEM255A, TMEM51, TMEM52, TMEM88, TMEM97, TMSB15A, TNC, TNFAIP2, TNFAIP6, TNFRSF10A, TNFRSF10D, TNFRSF19, TNFRSF21, TNFRSF9, TNFSF11, TNNC1, TNNI1, TNNT2, TP53I3, TPPP, TRIB2, TRIM17, TRIM22, TRIM38, TRIM47, TRIM62, TRIM71, TRIML2, TRIO, TRNP1, TRPC4, TRPV2, TSC22D1, TSHZ3, TSPAN2, TUB, TUBA4A, UBASH3B, UCN2, UCP2, ULBP2, UNC13A, USP2, UTRN, VASP, VAV3, VCAM1, VCAN, VEGFA, VEGFC, VEPH1, VGF, VTN, WDR25, WDR86, WIF1, WNT11, WNT8B, WSCD2, WWTR1, YPEL1, ZIC5, ZMAT3, ZNF367, ZNF467, ZNF469, ZNF483
